Source: Rummagene, which extracts columns of genes from supplementary tables. Genes are given as human symbols even where the study used another organism, and not in the table's order.

Genes (8): CCL2 CLDN1 CLDN3 FFAR2 FFAR3 IL6 OCLN TJP1
Column: fcimb-15-1654976.nxml-Table_1-Gene

Paper: PMC12484129
